Paper: PMC10600153
Source: Rummagene, which extracts columns of genes from supplementary tables. Genes are given as human symbols even where the study used another organism, and not in the table's order.

Column: 41467_2023_42504_MOESM8_ESM.xlsx-Fig_5i-Genes
Caption: Source Data
Genes (11): CDK4, E2F2, CDK6, CCNE1, E2F1, CCND1, E2F3, CCND2, CDK2, CCNE2, CCND3
